Paper: PMC5701763
Gene lists read by software from the paper's tables and supplementary files (Rummagene). Names were converted to human gene symbols, whatever the organism studied; row order is not kept.

Column: jnd-4-jnd170255.nxml--α-DGpathy_genes
Caption: and (C) LGMD. In addition, the causative gene is indicated numerically as shown in **Table 1**  α-DGpathy genes, their functions, and MDDG numberPOMT1POMT2POMGNT1FKTNFKRPLARGEISPDPOMGNT2DAG1TMEM5B3GALNT2POMKB4GAT1GMPPBDPM1DPM2DPM3DOLK
Genes (18): FKRP, POMT1, RXYLT1, FKTN, POMGNT2, POMGNT1, DPM2, POMK, DAG1, CRPPA, GMPPB, B4GAT1, DPM1, DPM3, DOLK, LARGE1, POMT2, B3GALNT2
